Source: Rummagene, which extracts columns of genes from supplementary tables. Genes are given as human symbols even where the study used another organism, and not in the table's order.

Genes (9): AKT1, BCL2, EGFR, HMOX1, HSP90AA1, IL6, JUN, STAT1, TNF
Column: medi-103-e39569.nxml-Table_3-Target

Paper: PMC11383260
